Paper: PMC11640444
Source: Rummagene, which extracts columns of genes from supplementary tables. Genes are given as human symbols even where the study used another organism, and not in the table's order.

Column: diagnostics-14-02744.nxml-Table_1-Primer_Name
Genes (9): ATP5PF, CD1A, CD1C, CD1D, F2, F3, F5, F7, F8
